Paper: PMC8291032 (part 3 of 3)
Source: Rummagene, which extracts columns of genes from supplementary tables. Genes are given as human symbols even where the study used another organism, and not in the table's order.

Column: Table_3.xlsx-class4vs3_up-Symbol
Caption: in both tissues were mostly B-cell or T-cell related (full list of DEGs in **Supplementary Tables 3**)  Click here for additional data file
Genes (884): SLA2, RGS13, UNC13A, P2RY8, MBOAT4, IFIT3, CLNK, TK1, MCM10, GMIP, FCGBP, H4C1, KIF2C, APOC1, ARNT2, COL4A3, PLEKHG1, MSC, H3C11, KLRB1, CXCR3, SP110, PLK4, PIM2, SP140, OR2L8, GZMM, PLA2G2A, ZNF831, BTK, H3C7, ETV7, C1QC, CCL4L1, OXGR1, CNR2, FAM177B, MMP13, CGAS, CDK1, SNX10, DEPDC1, FCRL1, HLA-B, WNT10B, H2AC7, ITK, ICOS, CD200R1, ANLN, DCHS2, CD3E, RIPOR2, PCDH15, IFI16, SNX20, ARHGAP30, CHST2, SYK, PNMA3, SELL, BCL11B, H2AC16, FOLR2, LAG3, HLA-DPB1, GRAP, POLQ, CD7, CD1D, HVCN1, C1QA, H3C8, LILRA1, TFR2, ARHGAP9, EOMES, CD74, XIRP1, SLAMF1, MIXL1, GPA33, HLA-A, PATL2, WAS, POU2AF1, KLHL6, HLA-F, OTULINL, CCDC170, RUFY4, ZC3H12D, OR2G6, CYTH4, TLR8, CXCL11, IL7R, S1PR4, TNR, KIR3DL2, LIX1, RAB37, KLRD1, STAT4, LRRC25, EVI2B, GAPT, CCL3, FCN1, SLAMF7, H1-3, LAPTM5, BBOX1, BUB1, PIK3R6, RASGRF1, RRM2, SPATC1, FLT3, SAMD9, SEMA7A, H2AC11, FCRL4, GZMK, FCRL3, LCK, BLK, CPVL, TMEM176B, CD8B, RAC2, NT5DC4, APOBEC3H, ACSL5, CCL19, DPPA4, ZNF80, TRPV2, IL1R2, STK10, OR2L2, SRGN, HLA-DPA1, PTPN22, NCR1, NPHS1, H2BC17, CCR5, KLRK1, TPSD1, CEACAM3, SEPTIN3, EMB, THEMIS2, CLEC12A, CXCL5, ALOX5AP, CTSS, VCAM1, CCR4, PARP15, THEMIS, CPA5, LPXN, ASPM, PLEKHG7, ITGB7, PARP9, CD28, HCLS1, CNTF, JAML, ACAP1, IFI44L, EPSTI1, AICDA, ABCC3, APOBEC3B, P2RY10, TNFRSF10A, DAPP1, P2RX5, CLEC4F, CD48, TCL1A, HLA-DRA, LTB, CXCL13, SH2D1A, IL18R1, TRABD2A, PTGER4, UTS2R, KIF18A, CCR7, HLA-DOA, OSBPL3, PCED1B, RASGRP1, IL16, CD163, DOK3, CXCL6, CLSPN, ERAP2, ADAM8, PPM1N, CD3G, IL12B, TAS2R60, CMPK2, CCNA2, LAT2, ARHGAP11B, PIK3CG, MPEG1, NCCRP1, MYO18B, RUNX3, PYHIN1, H3C3, KNL1, GPR141, CDKN2A, CASQ1, FUT7, WDFY4, HLA-G, A2ML1, SIGLEC14, GPR171, RUBCNL, HMMR, IKZF3, ADAMDEC1, FXYD5, HLA-DQB1, FCMR, ANKRD55, LAMP3, EXO1, CD22, MARCHF1, OR5B21, KIF15, LGALS9, PTPN7, H2BC13, CD2, IL21R, SIGLEC10, ADAM19, PRKCQ, ARHGAP25, COL22A1, PMAIP1, MYO16, OR2T3, JAKMIP1, CLEC2D, GPR174, H4C6, HLA-C, CTLA4, SLC2A5, GLT1D1, CDCA2, LINGO3, MEI1, ITGA4, TNFRSF13B, BIRC5, GZMA, CD27, HAPLN3, PARVG, SYT1, DNAH8, LCP1, CENPE, HERC6, PREX1, CCL22, PLA2G2D, SLC2A3, PLCB2, SPN, HLA-DQA1, PTPRC, CD53, ST18, TRIM69, DTHD1, CERKL, CD72, RAD51, BTN2A2, CP, TNFSF11, CD40LG, CCR1, OASL, OAS1, APOL1, CADPS, MEFV, TMEM150B, SLC12A3, PBX4, RUMY1, SLC7A11, FOXP3, PSTPIP1, CR1L, CCL18, CSTA, KBTBD8, TNIP3, BIN2, HRH2, IRAG2, KIF20A, PHGR1, CR2, FAM111B, CDC7, SLC26A4, CCR3, APBA2, FYB1, FASLG, MMP1, ZBP1, PTPN6, UBASH3A, IL33R, SLAMF6, ASF1B, TRIM14, OAS2, EGR2, GABRP, SCIMP, CENPA, TMEM156, HCK, GIMAP7, IL2RB, MARCO, CXCL1, ISL2, PIK3CD, CD5, MFSD2A, SPOCK2, CLIC3, FCRL2, LTA, GPSM3, CAMK4, DNASE1L3, CIMAP1B, VNN2, IKZF1, CHIT1, LST1, CCL4, ADA2, MYBPC2, DIAPH3, CLEC10A, STAP1, CD84, TICRR, UBE2C, NUF2, XCR1, DNAJC5B, ESCO2, CD86, HJURP, CCL20, PRF1, VSIG1, GJB3, MS4A6A, LSAMP, TPX2, CCDC150, IRF4, DQX1, SIGLEC6, CCL2, KIF4A, H2BC3, FBN2, H2BC14, PLEKHO1, NKG7, LILRA4, SLFN12L, HK3, LRP8, NPL, STRA6, GPR132, C4A, TDO2, KHDRBS2, TIMD4, APOBEC3G, CXCR4, IL6R, CPNE5, BTN3A3, LILRB2, UBD, PRKCG, HCST, SH2B2, FERMT3, PAPLN, NCKAP1L, KMO, GZMB, HOXC4, IL4R, CEACAM21, HTR3A, DOCK2, AIRE, EXOC3L4, CD1A, CD80, ANGPTL6, CYP24A1, FCGR2B, SAMSN1, BANK1, H4C12, TNFRSF13C, SACK1D, XPNPEP2, H3C10, XAF1, LRRC18, IL2RG, IVL, ARHGAP45, PACSIN1, CD19, IL18RAP, CCDC141, GPR25, RBP5, ARHGAP15, BST2, CIITA, LEF1, H2AC4, HASPIN, MCUB, HLA-DQA2, TBX21, OR2T29, SECTM1, SLC2A6, XCL1, ITGB2, SHISAL2A, CARD11, CXCR6, CD96, AIM2, C4B, SHCBP1, NEIL3, GRAP2, PTTG1, SKA1, SEPTIN1, LILRB1, ZNF860, MNDA, TAS2R41, IFITM1, TNFSF14, KLHDC7B, ITGAL, TUBB3, CD70, CYSLTR1, RHEBL1, KRT13, RAB3C, CLEC17A, ST8SIA4, NCAPG, SERPINA3, CDK5R1, CFP, FCRL6, COMP, TYMS, HSF5, TNF, CDC45, ARHGAP4, PPP1R18, APOBEC3D, FGR, HLA-DQB2, ZNF683, MFNG, SIRPB2, H3C2, FCHO1, CD37, SLFN14, PHEX, DSG3, PLA2G7, MS4A1, TOX2, NETO2, NYAP2, GIMAP5, MMP7, CD79A, POU2F2, SIT1, BICDL1, GFI1, MYL3, CD3D, CKS2, ORC1, RASAL3, SASH3, ODAM, C2, SLCO5A1, PLD4, OR52N4, SLC6A12, PLXNC1, P2RX2, TRIM22, IRF1, ISG20, PPIAL4A, RTN4R, KIF18B, ANK1, KIF21B, RCSD1, MX2, CACNA1I, LMNB1, CD52, RHOH, PIK3R5, DENND1C, PDE6G, TMEM154, HSH2D, ITGAX, EZH2, CXCR5, NELL2, GCSAM, OR2L5, SERPINB9, GPR65, NUGGC, IL1B, NIBAN3, NFATC1, PCLAF, PRKCB, CD4, IL32, XCL2, KRT2, GTSE1, TACC3, RASSF2, ZAP70, SERPINA1, CD247, NEK2, OR2T34, NCF4, TLR10, IFI27, GINS4, ADAMTS6, STMN2, CYTIP, H4C9, CDCA5, ASGR2, TLDC2, MYO1G, ARRDC5, GBP5, ABCB11, HOXB2, ALPK2, CEP55, TESPA1, SPI1, BTLA, F2R, CDKN3, RSAD2, STAMBPL1, HHEX, CCR6, STX11, TTK, PRDM1, DDX60, AOAH, DHRS9, FCRL5, DOCK10, MYO7A, CFB, CCNB2, AURKB, MYBL2, NABP1, AKNA, PTPRCAP, SIGLEC1, RHBDF2, SLC7A7, PNOC, CYBB, GMFG, CDT1, TOX, ANKRD22, NUP210, HLA-DRB5, GBP4, ESPL1, CCL8, TNFAIP8, SAMD9L, PTCRA, BCL2A1, LILRB4, CST7, BUB1B, TNFSF13B, SLAMF8, DAZL, CORO1A, PLEK, HTRA4, NME8, SERPINB2, DPEP2, IGF2BP3, RMI2, LCP2, RGS19, NFAM1, CXCL10, GIMAP2, WIPF1, RUMY2, KIFC1, CD226, IFI44, IL4I1, C1QB, KIAA0319, TFF1, KIF11, ADGRF1, FCRLA, H4C11, RAB33A, WNT16, CD8A, TROAP, CD300LF, CKAP2L, MYCL, CXCL9, AGAP2, CD38, PDCD1, PLAAT4, NDC80, MKI67, TIGIT, PBK, MYO1F, OAS3, TMC8, ALOX5, MMP11, DOCK8, GPR52, IGSF6, DTL, CCL21, IFI30, PHACTR1, MUC12, ITGAD, TRAF1, KCNAB2, CRTAM, SIRPB1, NCF1, CD6, ICAM1, CCL5, SELPLG, P2RY6, ABI3, SGO1, COL19A1, FAS, SIGLEC7, IL27RA, LY86, NINJ2, CD300C, GBP1, IL12RB1, MICB, H2AC13, COTL1, ORAI2, PLAC8, CTSW, FGD2, ADCY7, H2AC15, CENPF, PSMB8, RALGPS2, FPR3, FNDC1, DOK2, CD1C, TNFAIP3, CUX2, MAP4K1, SMTNL1, KIF23, MATK, CD69, CR1, TRAF3IP3, FANCA, CD180, TAP1, CHRNA6, BIRC3, PARP14, AFF3, LGALS2, CD79B, MX1, LIMD2, SLA, BMAL2, SPIC, PIF1, IGFLR1, ANXA2R, IL10RA, BRIP1, JAK3, LAX1, CHST11, FCER2, RELB, CSF2RB, TNFRSF4, EVI2A, CENPK, CALHM6, KYNU, RASGRP2, SIRPG, LCN6, CST4, BATF, GPR137C, IDO1, SERPINE1, TSPAN32, F5, MELK, HLA-DRB1, H2AC17, IRF9, NLRC5, IRF8, ISG15, TOP2A, CD68, LAT, HLA-DOB, IFI6, KCNA3, SH2D2A, PPP1R16B, MCOLN2, DLGAP5, LIF, H2AC14, ADGRG5, OR7D2, FDCSP, EBI3, CUZD1, TNFSF8, TYMP, ART4, CARMIL2, SCML4, TNFRSF9, CD1E, ENAM, H2BC9, HLA-DMB, MMP9, MND1, RHOF, E2F8, BASP1, C7, OR2T5, H3C12, RNASE6, IL24, STAT1, TTC24, PRR11, ST6GAL1, NUSAP1, APBB1IP, FGD3, CYFIP2, BRCA2, PTPRO, NCR3, TLR7, HLA-DMA, PSMB9, IL2RA, SPIB, PAX5, COL4A4, LTF, TAGAP, SLC28A3, TMEM119, H3C4, BFSP2, UNC5A, KRTAP5-9, RELT, H1-5, TRAT1, PMCH, CLEC4C, OR3A2, IL21, RTP4, SAMD3, KLRC4-KLRK1, VPREB3, TFEC, ERMN

Column: Table_3.xlsx-class4vs3_down-Unnamed_0
Caption: in both tissues were mostly B-cell or T-cell related (full list of DEGs in **Supplementary Tables 3**)  Click here for additional data file
Genes (155): CGB7, ANO4, TRIM9, APLN, NECAB1, CRTAC1, HMGCS2, BCAN, COL9A1, RYR3, DRD2, NPIPB7, LDHC, KLK3, CRYM, RFX6, DAB1, MARCHF11, BRINP1, ALX1, FABP7, MAT1A, CPA1, FOXD3, LRRTM4, KRT81, CAMK2B, SLC7A10, PCDH10, TMEM145, OR7C1, FJX1, IL17B, CIMIP2C, SCGB3A1, GP1BB, RPTN, GRIN2A, TBX22, BCHE, SLC10A4, CES1, TRDN, ARSL, DACT2, IGSF1, TMEM253, LGI3, SPX, STH, ABCC8, BEX1, DNAJC22, CLCNKB, NALCN, OPCML, GOLGA8Q, LRP1B, SPMIP5, HBG2, NKAIN3, SLC5A7, DHRS2, LGR6, PCSK1N, FGF9, CA8, ECRG4, CCDC60, LEP, AK5, BMPR1B, MYOC, SSTR5, MTUS2, VXN, RTL1, HEPACAM, GYG2, JPH2, KCNA1, POU2AF2, CDH8, C2orf72, PTCH2, MYOZ1, SYTL5, PCDHA8, MKX, SLC6A15, DPP10, GARIN6, EPHA5, NPR3, GRM7, TM4SF4, TMSB15A, ZAR1, KLK15, PTGES3L-AARSD1, BTNL8, FXYD2, PPP1R1A, NWD1, EYA4, NTF3, PPP1R14A, CDH12, WIF1, OR7A5, HYAL4, HBG1, CRHR1, DAPL1, GLP2R, PLPPR1, TMEM72, KRTAP3-2, TNMD, STAC2, SLC5A5, CDKL2, NPAS4, OSR1, HHATL, ACTC1, KLK4, ADAMTS19, ATP13A5, RBFOX1, PLD5, ACTG2, REN, GLYAT, PCDHA10, PCSK2, SHISA9, LUZP2, SYT9, GRIA2, TCEAL5, SLC6A1, SCIN, CTNNA2, SFTPB, TP53TG3B, MAGEC3, CNN1, UNC13C, ANKRD30A, DLK1, CCDC13, ETNK2, MT3, VWA5B1

Column: Table_3.xlsx-class4vs3_down-Symbol
Caption: in both tissues were mostly B-cell or T-cell related (full list of DEGs in **Supplementary Tables 3**)  Click here for additional data file
Genes (152): ACTC1, PPP1R1A, TM4SF4, TMEM145, CRTAC1, ADRA2B, SLC7A10, DAB1, PCSK1N, CTNNA2, REN, ALX1, LGR6, SHISA9, DHRS2, CDH8, TRIM9, CCDC60, DPP10, EPHA5, HHATL, ADAMTS19, PLD5, KLK3, CDH12, RYR3, HYAL4, NALCN, LRP1B, NPAS4, RTL1, TNMD, ABCC8, UNC13C, LEP, CRYM, LUZP2, FXYD2, NWD1, GP1BB, SFTPB, CCDC13, HBG1, MT3, NPR3, ASAH2B, PPP1R14A, ETNK2, DRD2, TCEAL5, SLC10A4, BEX1, CDKL2, DNAJC22, CGB7, LDHC, BRINP1, DAPL1, PCDHA10, GLYAT, OR7A5, KLK4, BCHE, APLN, TMEM253, SSTR5, STAC2, CES1, JPH2, GARIN6, NPIPB7, PCDH10, ZAR1, SLC5A5, ARSL, CPA1, LRRTM4, BTNL8, FOXD3, TMSB15A, KLK15, SLC5A7, IGSF1, OSR1, ATP13A5, VWA5B1, RFX6, SLC6A1, SLC6A15, PCSK2, KRTAP3-2, GOLGA8Q, MYOZ1, KRT81, FGF9, SYTL5, NECAB1, TP53TG3B, BMPR1B, MARCHF11, CAMK2B, PTGES3L-AARSD1, TMEM72, COL9A1, FABP7, SYT9, STH, RPTN, CLCNKB, MKX, NKAIN3, MYOC, GLP2R, GRM7, MTUS2, GRIN2A, PLPPR1, GRIA2, SCIN, HEPACAM, IL17B, ACTG2, OPCML, FJX1, DACT2, LGI3, HBG2, WIF1, SCGB3A1, AK5, GYG2, TRDN, MAT1A, TBX22, ANKRD30A, CNN1, OR7C1, MAGEC3, RBFOX1, PTCH2, NTF3, CRHR1, PCDHA8, CASTOR2, DLK1, HMGCS2, KCNA1, TCEAL6, BCAN, EYA4, CA8, ANO4
